Source: Rummagene, which extracts columns of genes from supplementary tables. Genes are given as human symbols even where the study used another organism, and not in the table's order.

Genes (18): NANOG WNT3A BMP4 SOX7 ASS1 BMP2 SOX17 GATA6 CYP3A4 CYP2C9 FGF8 POU5F1 FOXA2 GAPDH ARG1 AFP ALB NODAL
Column: 13287_2022_2831_MOESM2_ESM.docx-0-Gene
Caption: manufacturer’s protocol, total RNA was extracted using TRIzol reagent (Invitrogen) and quantified with NanoDrop **2**  Additional file 2: Figure S1. Small-molecule cocktails induced DE differentiation from hPSCs. Sequential morphologic changes in the differentiation of hPSCs into DE. Scale bars 100 μm. Figure S2. Small-molecule cocktails directed hepatic specification. Immunostaining analyses of AFP and HNF4α expression after different small molecule cocktails induced. Figure S3. Generation of HBs from human iPSC line. Immunostaining analyses results showed that human iPSC line (UC15) could sequentially differentiate into DE cells and HBs with high efficiency similarity as previous hESC line H1, and expressed stage specific markers

Paper: PMC8996222
